Paper: PMC5928663
Gene lists read by software from the paper's tables and supplementary files (Rummagene). Names were converted to human gene symbols, whatever the organism studied; row order is not kept.

Column: mmr-17-05-7073.nxml--Genes
Caption: synonymous and intron variants (out of exon over 2 bp), to obtain three variants (**Table II**)  Nine mutations found in Clinvar database of a propositus in a family with hereditary complex sinus bradycardia (MAF ≤0.01)CACNA1CMYH6TNNC1TNNT2TTN
Genes (5): CACNA1C, MYH6, TNNC1, TNNT2, TTN
